Source: Rummagene, which extracts columns of genes from supplementary tables. Genes are given as human symbols even where the study used another organism, and not in the table's order.

Genes (121): AK4, AMPD2, AP2A2, AP2B1, AP2M1, APOD, APOE, APP, ATP5MF, ATP5PB, BBLN, BCL2L1, BCR, BIN1, C1QA, CBX1, CD2AP, CD44, CD47, CELF1, CLINT1, CLTA, CLU, COX7B, CPLX2, CYC1, DIP2B, DOCK2, ELMO1, EPS15, EPS15L1, FBXO2, FCER1G, FCHO2, FERMT2, FYN, GFAP, GRB2, GSTP1, HSPA8, IGFBP5, INPPL1, ITPK1, KIF5B, LAMP2, LDHA, LDHB, MAPT, MEF2C, MLF2, MTOR, NDUFA10, NDUFA5, NDUFA6, NDUFS6, NDUFV1, NUCLEOLIN, PADI2, PICALM, PIK3R1, PLP1, PLXNB1, PTK2B, PTMS, PTPN11, PTPRD, PVALB, RPL10A, RPL17, RPL35, RPL35A, RPS2, RUVBL1, SASH1, SDHA, SDHB, SDHC, SDHD, SLC6A12, SNAP25, SNAP29, SNAP47, SNCA, SPP1, STX12, STX16, STX18, STX1A, STX1B, STX4, STX5, STX7, STXBP1, STXBP3, STXBP5, STXBP6, SV2A, SV2B, SYN1, SYN2, SYN3, SYT1, SYT11, SYT12, SYT2, SYT7, TARDBP, TPRG1L, TRIM28, UGT8, UNC5C, UQCR10, UQCRC2, VAMP1, VAMP5, VAPB, VAT1, VDAC2, VGF, VPS35, VSNL1
Column: 41467_2022_28280_MOESM13_ESM.xlsx-Supplementary_Data_9-Supplementary_Data_9_Comparison_of_TMT_and_SRM_data_in_correlation_and_differential_expression_statistics; 41467_2022_28280_MOESM8_ESM.xlsx-Supplementary_Data_4_b-Unnamed_1
Caption: SRM and TMT methods is as low as 0.20 (Fig. S13 and Supplementary Data **9**)  Supplementary Data 9

Genes (10): CDKN2D, EXOSC1, EXOSC10, EXOSC2, EXOSC6, EXOSC8, EXOSC9, MRPL28, TCEAL1, TPPP3
Column: 41467_2022_28280_MOESM11_ESM.xlsx-Supplementary_Data_7-Unnamed_1
Caption: amyloid deposition occurs first, then followed by PHFtau deposition, and finally, cognitive impairment (Fig. **7**)  Supplementary Data 7

Paper: PMC8814036
